Gene lists read by software from the paper's tables and supplementary files (Rummagene). Names were converted to human gene symbols, whatever the organism studied; row order is not kept.

Genes (17): CR2, IL3RA, CCR7, CCR4, PTPRC, CD4, CD14, CD19, PTK7, CD8A, CD38, CD27, CD24, IL7R, NCAM1, PECAM1, CCR6
Column: DataSheet_1.docx-1-Target
Caption: 20 min at room temperature and protected from light. The panels of antibodies ( **Supplemental Tables 1, 2**)  Click here for additional data file

Paper: PMC8904370
